Paper: PMC8636841
Gene lists read by software from the paper's tables and supplementary files (Rummagene). Names were converted to human gene symbols, whatever the organism studied; row order is not kept.

Column: ejh-65-s1-3305.nxml--cDNA_probe_prime
Caption: (Bio-Rad), the RT² SYBR Green qPCR Mastermix (Qiagen). QuantiTect Primer Assays were specified in **Table 1**  Probe and primer used for qRT-PCRTRPV1TRPV2TRPC1TRPC6TRPM2GAPDH
Genes (6): TRPV1 GAPDH TRPV2 TRPC1 TRPC6 TRPM2
